Source: Rummagene, which extracts columns of genes from supplementary tables. Genes are given as human symbols even where the study used another organism, and not in the table's order.

Genes (7): ESR1, ARID1A, PMS2, MSH6, MSH2, MLH1, PTEN
Column: 428_2022_3367_MOESM1_ESM.docx-0-Antibody
Caption: for PTEN. The staining of β-catenin was classified as membrane, cytoplasm, and nucleus (Table **S1**)  Supplementary file1 (DOCX 14254 KB)

Paper: PMC9534819
